Paper: PMC13150698
Gene lists read by software from the paper's tables and supplementary files (Rummagene). Names were converted to human gene symbols, whatever the organism studied; row order is not kept.

Column: v1.xml-TABLE_A2-Gene
Genes (26): APC, ATM, BRCA1, BRCA2, EGFR, FBXW7, JAK1, KRAS, MET, MSH6, MYCN, NF1, NRAS, PALB2, PDGFRA, PIK3CA, PIK3R1, PMS2, PTEN, PTPN11, RB1, RNF43, SMO, STK11, TERT, TP53
